Paper: PMC9229885
Gene lists read by software from the paper's tables and supplementary files (Rummagene). Names were converted to human gene symbols, whatever the organism studied; row order is not kept.

Column: 12885_2022_9755_MOESM7_ESM.xlsx-SupplementaryTable5_landscape-SupplementaryTable5_landscape_high_risk_group; 12885_2022_9755_MOESM7_ESM.xlsx-SupplementaryTable5_landscape_l-SupplementaryTable5_landscape_low_risk_group
Caption: kinds of mutations in different genes of the advanced RCC samples (see Supplementary table **5**)  Additional file 7: Supplementary Table 5. _landscape_high risk group
Genes (15): CSMD3, MUC4, MUC16, DNAH2, PBRM1, CHEK2, ATRX, MT-CYB, MUC2, TTN, VHL, KMT2C, SETD2, FAT1, BAP1

Column: 12885_2022_9755_MOESM3_ESM.docx-0-Gene
Caption: cancer-specific survival (CSS) in the advanced RCC samples. These genes were HLA-A; HLA-B; HLA-DRA; IDO**1**  Additional file 3: Supplementary Table 1. The 8 selected genes to construct prognostic risk model and their weight coefficient in the model
Genes (8): HLA-A, TAGAP, CD8B, PRF1, IDO1, CIITA, HLA-DRA, HLA-B
